Source: Rummagene, which extracts columns of genes from supplementary tables. Genes are given as human symbols even where the study used another organism, and not in the table's order.

Genes (6): DNAH11 ERICH3 PHLDB1 RIMBP2 SNAPC4 TMEM132E
Column: 10038_2019_691_MOESM1_ESM.xlsx-Supplementary_Table_1-Gene_refGene; 10038_2019_691_MOESM1_ESM.xlsx-Supplementary_Table_1-Gene_knownGene; 10038_2019_691_MOESM1_ESM.xlsx-Supplementary_Table_1-Gene_ensGene
Caption: DEM4877 and peripheral blood samples were collected from six family members: IV:2, IV:3, and V:**1**  Supplementary data

Paper: PMC8216908
